Paper: PMC12016720
Gene lists read by software from the paper's tables and supplementary files (Rummagene). Names were converted to human gene symbols, whatever the organism studied; row order is not kept.

Column: TBED2024-1343156.nxml-Table_1-Spatial_clusters
Genes (9): SP1 SP2 SP3 SP4 SP5 SP6 SP7 SP8 SP9
